Paper: PMC8769072 (part 3 of 5)
Gene lists read by software from the paper's tables and supplementary files (Rummagene). Names were converted to human gene symbols, whatever the organism studied; row order is not kept.

Column: MSB-18-e10584-s016.xlsx-HD2_P8-gene_name
Caption: only under the Ca2+ condition, suggesting that Ca2+ primed the protein for binding (Dataset **EV9**)  Dataset EV9  Click here for additional data file
Genes (1838): ZBTB10, DNMT1, AP3B2, MAP4K2, GTSE1, TAF4, TSPY3, ESPL1, ZBTB2, ANKS3, SON, SS18L1, AATF, PRRG3, MBOAT2, ERC2, HRNR, STX17, C15orf62, HEYL, RARS1, ANXA7, MTOR, APBA3, MPRIP, TASOR2, STOX1, ZNF385C, MAGEA10, POM121L2, HECTD4, HERC1, TM2D1, PCIF1, PLEKHA6, HOXA13, IGF1R, SP140, ARID2, CDH9, NAV2, EP400, CCNH, ZNF835, ANK1, C19orf25, BAHD1, NUCB1, PALM3, JMY, SLC22A12, PATL2, ARHGAP45, CRTC2, RD3, GPRIN2, INAVA, ZNF783, HCLS1, ZNF419, PERM1, BNIP3, KRT4, ASXL1, IRS2, PTPN13, EPHA6, UPF2, ROR1, PTPN22, PIAS4, HIPK1, SMIM34, ZBTB39, MAP3K14, SLC2A7, ERCC6, BAG4, SIPA1L1, IRF5, LSAMP, SPATA31F1, NOVA2, UBAP1, ZNF484, ATF2, GPR176, SYCE3, ABTB3, EPB41L1, GARIN3, CDH6, CBLC, EPS15L1, WT1, SLC25A23, IRF2BPL, R3HDM1, SETBP1, HNRNPK, BEST1, ASAP1, CCDC177, TCF7L1, AMER2, STPG4, REPS1, ATM, PLSCR1, LPIN2, RBM8A, WIPF2, ZBTB48, HDAC9, YLPM1, ATP10B, ZMYM1, ERRFI1, NCOA6, FHIP1B, MYCBPAP, CCDC15, C2CD4D, ENTREP2, TAF1, ANGEL1, KLHL24, CEP57, KRT77, PTPN6, KIF25, EGR2, THOC1, ENO4, ENTREP3, TCOF1, TTN, TBX3, TACC2, TCF7L2, MGAM2, CBLB, CARD14, CLMN, ARRDC3, ZFR, GLIS3, SYTL2, GATA6, VOPP1, RUNX2, PPFIA4, MADD, HACD3, RNF213, FEZ2, ALS2, RSRP1, PDE3B, TRPM7, BMI1, IRS1, BUB1, KAT5, ZNF579, KDM5A, AQP12B, TULP3, CHD8, RBM26, TMEM44, UBR3, WBP1L, MRPL54, PPP1R9B, USP9X, SPIDR, PAN3, MTUS2, SORBS2, PPARGC1A, MEF2C, IFNLR1, POU2F1, EPS8L3, PKNOX2, ZNF384, ETV2, POLE, MYLK, STK35, ZNF292, RIC1, SRC, NPAT, TNRC6C, SCN10A, TOP3A, SASH1, PRDM10, STRN3, PLEKHN1, HNRNPM, CHAF1A, IFT172, ZFHX2, PRRC1, WTAP, SQSTM1, PIK3R6, PLEKHA5, EDC4, SMG7, PAIP2B, DAG1, CERS5, ARK2N, WDR97, NHS, ARHGAP31, TTC31, MARCHF7, DOK7, TNK2, ADNP, PELP1, NBPF9, EGFR, SOBP, TOM1L1, MFAP3L, TTC28, DOCK6, SCNN1A, GFM2, PTPN12, PRR14L, EFHC2, ZNF516, TMEM52, EPB41L4B, RTN4, ARHGAP18, RASA1, MBD5, ARRB2, TAF7L, SLAIN1, HIVEP3, SH2B1, GJC1, HLTF, RNF223, SLC34A2, MYO1E, GNG5, SLC12A2, CA10, MAP4K5, MYT1L, CARD11, MAP3K10, TRIP11, TMEM108, ATG2A, TAGAP, LZTS1, MAFB, NDUFB3, NIBAN2, ZBTB38, VEZF1, MAP2K4, BLZF1, BLTP3A, PAIP2, SS18, ASH1L, PRKDC, MYO15A, EMSY, MLANA, CELSR3, FAT4, MORC4, USP10, GRIN2D, DMRTA2, ZMIZ1, ANKHD1, TSPO2, IL22RA1, SHKBP1, FSBP, TTC3, RNF17, APBB2, CRTC3, TPTE, MISP, ZNF487, ZNF341, TPCN1, MAML3, GAREM1, PIK3C2A, NUP155, ELP4, TRIM66, IGSF9, SVEP1, EBF4, MAST1, JMJD1C, CLEC11A, PDPN, FOXJ3, PEG3, NEDD4L, CNTRL, LENG9, BCR, FAF1, PROSER1, HIPK3, SH3YL1, AGBL5, CRCP, CABIN1, DMD, TAB1, BBX, ASXL3, ACTL6A, TP53, NBPF19, ILDR1, PPRC1, ZNF329, N4BP3, CEP85, DNAJC8, VIRMA, ZNF862, KIF3B, RNF11, NUP62, RIN3, AMIGO3, TMEM151A, IL31RA, USF3, EHMT1, POU2AF2, PEAK1, OSBPL6, MYO9A, RHBDD2, THAP4, TMEM184B, UBR2, COBL, IVL, PRPF40B, CUL4B, MT-ND6, DMTN, PLEKHG1, LARP1, NACA, TRIOBP, MAP1A, CACNA1A, AMOTL2, FNDC3A, SLC16A5, TTF2, SMARCC1, HYDIN, TOM1, PNPLA6, SHANK2, NKTR, LRRN1, PCDH18, KDM7A, RBM5, MICAL1, EZHIP, TTYH3, CIC, PER1, TEX44, ANKRD11, MAP4K4, SCN8A, DENND1A, TTLL5, DRC9, UVRAG, PIAS1, MNMIP1, CYYR1, KLF12, ANO7, DNAJC12, MDC1, ARHGAP9, DNHD1, DDN, HOXD13, OR52W1, PLIN5, CHUK, CCDC144A, PPL, SLC32A1, SP3, ZKSCAN5, CIPC, TOP2B, AKAP13, TPTE2, SYNDIG1, TSPOAP1, TP53BP2, NPIPA3, INO80, ZC3HAV1, WASF3, PTK2, HTR1A, HERC2, CHD7, HABP4, ASIC3, YIPF4, SCAPER, DCLRE1C, CGN, SLCO2B1, NEUROD2, NR4A3, OR52I1, USP53, CNOT6L, EIF4G1, SIPA1, NFAT5, SHANK3, TRIM32, MGRN1, ANK2, NCOA1, NCF4, SYNRG, AKAP6, RAD18, GIGYF1, EIF3A, SPRN, SETD1A, SOX15, PLEKHG3, SCAMP2, HCFC1R1, WDR83, ARL6IP6, SYNM, CLEC2L, KIF26B, ZNF609, EPS15, MICAL2, NCOR1, PHACTR1, ZXDC, SP8, RALGDS, STAG3, BCL2L1, RINT1, TDRD5, DOCK1, PHETA2, GOLGA8A, CKAP5, SGCE, MAML1, REL, GJA8, MAMLD1, RBL1, MAL, SPATA31D1, RETREG3, UBXN4, DDX27, TRIM47, ELOA2, TSPYL2, PRRC2A, NCR3LG1, NOVA1, LATS1, NHSL3, ING3, ARAF, BCORL1, DYNC1I1, PRDM4, CCDC120, MTF1, CDHR2, PHF23, ZHX1, UBQLN2, LDB3, CCPG1, KIAA1671, SYTL4, CPEB2, RUNDC1, MYCT1, YTHDC1, NAB2, ZNF423, SLITRK6, PLEKHO1, HIP1, ARAP2, ZCCHC2, FAT1, PKD1, ZIC3, SIM2, RANBP2, RNF146, LRRC46, PARD3, CREBBP, TMEM131L, C2orf68, PIK3R1, SIN3A, BRD8, GAB4, ARID4B, ARHGAP32, RP1, PSD, SLC39A5, INPP5D, DRAM1, RBM11, FOXP4, AP5B1, TAF6L, FOXI1, ALDH18A1, ATP8B3, ANAPC2, ITSN2, TONSL, LRTM3, EMD, BMAL1, TMEM151B, PHC3, SIX4, ASTN1, DMTF1, SAP30BP, ATOH8, SLCO1B1, RESF1, ATAD2B, TMEM171, CEP126, GPR179, SPEN, CFAP36, TXNDC15, FRYL, TAOK3, SLC39A11, CBL, DAZAP2, GNAS, NEMP2, LYPD5, ADGRL2, TMEM158, ARHGEF18, PHF2, TFAP2C, HDLBP, CASKIN2, STAT2, MEIS2, HOMER3, ICE1, DAB2, CREB3L2, NPR2, CACNA1H, LMTK1, MLX, CRYBG3, AMBRA1, XKR5, SHROOM1, WWC2, LYPD3, MYO15B, STAU2, PIGQ, ACY1, AHNAK2, NUTM2D, FLG2, TUBGCP5, AFF3, SALL1, PKHD1, CDC40, ZBTB44, NEDD9, CCDC154, KHDC1L, DNAJC1, SASS6, DIDO1, BMP2K, DENND2D, PIAS2, NFKBIL1, N4BP2, PSD4, SOS2, ARHGAP35, CEP68, TRMT61B, KDM6B, AFDN, GNL3, TBC1D5, RASAL3, PIP4P1, EGR4, PHIP, SATB2, SACK1H, INF2, STRA6, TMEM252, JUN, C8orf58, NUP160, GSDMD, OR52H1, SOWAHC, CTTNBP2, SLC12A7, SDCBP2, PEX5L, SCN5A, RNF26, ESS2, PLEKHA7, TMEM139, MACF1, PDPK1, PAK1, RRP15, PPARD, TMEM184C, NFKBIE, DEPDC5, C16orf54, RIMBP2, UVSSA, NUMA1, ETV5, TRIM59, PLD4, PLSCR4, DOCK3, HDAC4, LMNB1, NOS1, PHF7, APPL1, ABCC6, ISL1, RFX3, LDLRAD3, SAGE1, SHISA5, RGPD3, GPIHBP1, CLINT1, ABHD12, SYT14, TMEM132B, FOXN3, IFFO1, SV2A, RTL9, JCAD, GCC2, TSC1, E4F1, ZNF589, FAAP20, MTHFD1L, FMN2, GRID2IP, CC2D1B, LPIN3, DSG1, RUNX3, GPR75, PDZRN4, MKRN1, PRR12, DCAF1, MCC, GLI2, IQGAP3, PXN, ZC3H14, PPP6R3, DNAH6, ZNF316, RELB, SRCAP, CLEC17A, NACAD, CHTF18, ELFN1, CCDC141, FNBP4, WIPF3, ITSN1, KMT2A, AP2A1, KCNA5, ESAM, TERT, INPP4B, ADGRF5, TRMT2A, NRK, RNF38, ERCC8, C1orf159, ADAM10, GRAMD1C, FHIP1A, FNBP1, NEO1, ATRNL1, WDR37, NKX1-2, MAGEL2, PRR7, FMO1, AFG2A, C6orf47, ARHGEF28, PBX2, SRARP, EZR, RAPGEF6, PPP1R3F, DDX46, MSANTD4, SCIN, AJUBA, GREB1, NR3C2, GADD45GIP1, RNF4, SEC16A, CECR2, RAD51C, ZNF473, MBD1, GBF1, PPM1J, TMX3, ADGRL3, SMARCAD1, DNAH2, EVI5, SLC47A2, NIT1, IL17RD, MIA2, CCDC187, DGKI, ABRAXAS2, STARD9, MAL2, MAML2, ZFR2, USP54, MGLL, SMTN, AKNA, RBM33, CLSPN, SCEL, POLA1, TRIM52, ANAPC4, GRAMD1B, TPR, LENG8, TMEM132C, TOR3A, MESP2, ZNF526, ARHGAP27, CACNG7, KLF5, C2CD2, SLC12A1, ELK4, TTLL6, ZBTB22, GPRC5B, NECAP1, STAM, UTRN, KLHDC7B, CHD5, ZNF445, MTCL1, PRMT2IP, MAGI2, PRRG2, EHBP1, FRMPD4, SLC35A5, ZMYM5, ESR1, SGIP1, CSF2RB, MRNIP, MESP1, SLC12A9, ELL3, CBLL1, PAX1, MEIOC, SLX4IP, SATB1, GRIN2B, MAP3K9, CBFA2T3, SPICE1, FAM53B, CSAG1, SALL2, TBP, ZIC1, KAT6A, ZMYM4, WIPF1, RFX2, EPHA2, TMEM92, TSPYL6, RUSC1, CDC42SE2, CDH1, GPATCH2L, TRIM4, SGMS1, PPFIA1, TRIP12, TOB2, NUDT9, KIAA1549, IRS4, OTP, ALMS1, ACKR5, SMCR8, CUL9, MLF1, MORN1, CATSPER2, ARHGAP22, WDR90, MCM9, TRAPPC4, BPNT2, SLC9D1, SALL3, AGFG2, ARHGAP11A, SMN2, TMEM94, WDR59, MS4A2, DOCK5, MYPN, ROBO3, NASP, DAB2IP, SPATA31G1, SP7, GAK, S100PBP, APOL2, MAP4K1, GDPD4, UBR4, RSPH10B, PCDH11X, KIAA0513, INPPL1, LMTK3, ZNF683, PI4K2A, MTMR3, IKZF1, NOBOX, ARHGEF11, DISP1, ANKRD62, SLC22A9, KMT2E, CUX1, RRBP1, DPPA4, LRP10, TOB1, SLC25A3, DHX29, NDFIP2, GRSF1, WNK1, INTS12, FLVCR2, FAM120C, NYNRIN, UBQLN3, CNKSR2, USP13, ANKRD55, WASHC2C, TMBIM1, ARAP1, SLC1A1, USP51, NUMBL, ABL1, FAM186B, SHISA3, SYNPO2, TECPR1, CDH10, RYK, TPX2, ICE2, SETD1B, TMEM51, PRPF3, LARP4B, TP53BP1, SMAD6, SLCO4A1, EPN3, RSBN1, SLC16A9, TSC22D2, MYO5B, EME1, TIMM22, ZNF574, SAMD4A, OTUD7B, PHLDB2, SLC22A17, TET3, CENPB, TMEM174, KIAA1210, ZNF480, DENND2B, SNX30, MARCHF6, ZNF878, SEMA6C, DDX20, ELF4, CACNA1G, NFE2L2, KIFC2, IHO1, RGS9BP, FOXK2, PPP6R1, SZRD1, ZC3H18, ZIK1, CCDC50, BECN1, WBP1, C2orf81, CAMTA1, TET2, CARMIL3, VAX2, OSER1, TSHZ1, PDZD2, SF3A1, SOCS6, MED12, MAGEE1, NFE2, BRD4, POF1B, PIEZO1, ALPK3, LAX1, MINDY4, FAF2, PDCD1, H2AX, SHTN1, SCAMP4, TGFB1I1, CDADC1, EWSR1, ATXN2, HEPH, ANKRD54, MYO9B, QRICH2, PCDHGC5, LRRFIP1, KIAA0586, PPP1R2C, PLEKHA4, ZFP36, LSP1, GATA4, MAGED1, MYO18B, PLA2G4F, IFT52, TEX2, FAM8A1, GRIA2, MYOM1, IQSEC3, FGD6, RRAD, FAM13C, PRX, NTRK3, RBBP6, C19orf47, TRAFD1, PSD3, PIKFYVE, HSF2, BCL7C, BAZ2B, BRI3, PPARGC1B, MBNL1, ZCRB1, PYGO2, ZFHX4, PIK3R2, PAIP1, TMEM61, VPS9D1, KCNH8, SLC27A6, DSCAML1, NPM3, SCAND3, TRIM25, SLC9B2, IL16, PIAS3, MRPL43, TBX4, RUSC2, ADAM17, CARM1, PAK2, SPEG, CEP170B, UAP1L1, MAST4, RPGRIP1, RNF168, TNRC18, DISP2, LMNTD2, DYNC1H1, POU2F2, KDM6A, TEX19, PDLIM4, FRMPD1, KDM5D, CCNK, MCM3AP, LMO7, C12orf71, BNIP3L, CDH2, ANK3, TANC1, ADD1, WDFY4, PATJ, NFATC4, GRIK3, IPCEF1, NSD2, SLC12A3, PDE6B, HDGFL2, SPMIP4, RAPH1, BICRAL, MED26, ZNF304, TIAM2, PRRG4, MFSD2B, ITPRID2, ZNF280D, OSBPL3, RBM20, TMEM114, SUSD6, EML4, PIP4P2, CUEDC1, KMT2B, ARID4A, ARHGEF12, MAPK7, C6orf132, FOXC1, TMEM150A, MRTFA, ATG13, TFAP2E, RPL3L, FZD5, DENND4C, ABI1, PRDM16, TLK2, GLP1R, PTCH1, SLC35A4, ZFHX3, LRRK2, TRAK2, SLC43A2, SH2D3A, CCDC13, OBSL1, HECW2, THAP11, SIX5, DRD1, SMG1, SPNS1, CPEB3, ITK, BEAN1, GNL1, GMEB2, HERC5, MYO18A, RBM15, PEAR1, TBX15, RALGPS1, ERC1, RAB11FIP2, DTX1, STON2, EPPK1, KNL1, RET, CCDC91, CDIP1, ARX, SUPT20HL1, DSC3, RCN3, AGFG1, LTB4R, GGA1, DIP2A, NUP58, CNGA3, NCOA4, SMAD4, SLC1A4, CMTM3, SHROOM3, PER3, HSFX4, MEX3B, FBLIM1, USP20, MITF, MLLT6, MLLT10, NFX1, ATN1, R3HDM4, NFKB2, HAP1, SCYL1, APP, MTSS2, CHD9, SUGP1, UBN2, SLA2, MLH1, GAB1, MICALL1, HNF1B, MIB2, NEURL4, FNDC3B, KIF23, IRF7, DTX4, STAT6, ASAP3, CTAGE1, KCNH3, TEX15, STX6, ATG2B, MED25, SPAG5, NHSL1, ZDHHC8, ZNF784, SPATA31E1, BNIP5, TP73, WBP2, ZFC3H1, MEIS3, LBR, SH2D3C, NOTCH4, NCOR2, NUAK1, EIF4G3, TRPV2, IGDCC4, F8A3, BMAL2, NTHL1, AEBP1, ARPP21, ZNF165, HOXB2, LIN54, ENDOG, EIF4ENIF1, NEK9, NCKAP5L, UNC13B, CENPF, CAMTA2, RNPC3, KCNB2, UNC13A, KDM3B, WASF2, ELP5, ARHGEF17, PHLDB1, SH3D19, TJAP1, PICALM, HCFC2, ZNF362, SH3BP4, JAK2, SFXN5, TSG101, CHD3, TRIP6, EIF4EBP1, CREB1, SLC25A35, PARN, ADAM29, TRIM37, GGA3, SUFU, PIK3C2B, POM121, CHD4, MEIOSIN, BRAF, ATP10D, C11orf68, WASHC1, PRDM2, BMPR1A, CDH3, PRR14, DOT1L, APOBR, LITAF, ASAP2, DMRTB1, VPS37A, KRT20, PEX6, EGR1, FAM168A, PEX5, CDH4, ATP12A, CSRNP3, NRG1, FMN1, XIRP2, RSF1, ILDR2, HUWE1, IGSF9B, BAIAP2L2, MVP, APC2, SPI1, STK36, KAT6B, FOXI2, C2CD4A, BAG6, CACNA1E, MS4A10, NUP88, MEGF10, POU5F1B, KRT76, SNAPC4, CRY2, ATMIN, TPSG1, PRKCSH, PIP5K1C, NUAK2, KANSL1, AKIRIN1, TTLL4, AGGF1, VPS54, HECTD1, SCN3A, NALCN, ATF7IP2, CACTIN, HOXA1, KLC4, ARHGAP12, EYA3, DNASE2, NLRP2, MTA1, IL10RB, ANO6, RNF111, LATS2, KDR, MIER2, UNK, DHX34, MALL, PTK6, ZNF197, RTTN, PLEKHG7, TFG, FSD1, YTHDC2, MYBPH, ZBTB7C, SLC9A2, PRCD, R3HDM2, SNTA1, PDLIM7, DST, IRF4, NDUFS2, MFSD6, SPTBN4, CYP2U1, SLC5A7, PCNT, DZIP1, CAMSAP3, EIPR1, RGPD2, EFNA3, PCDH12, SPAG8, MARF1, STARD8, PHLPP1, SLC13A3, AFF1, CDK19, SYNE2, RTN3, SP4, CYP26C1, WNK2, PRRC2B, MAP7, STBD1, RHBDD3, VWA5B2, BTBD8, DTX2, UBE2U, LZIC, RDH14, HNF1A, OSBPL11, STAP2, UBQLNL, BAIAP2L1, PRDM8, TEX13C, TEX14, GLI1, ZNF513, SLC7A6OS, ALKBH5, ZNF541, CHMP1B, ZC3H4, TCFL5, NBPF20, DOCK4, INPP5K, RRP12, NEDD4, SELENOH, MYLK2, ATXN7L1, KCNJ3, RINL, FPGS, RNF157, GOLGA3, ROBO1, ARHGAP6, ITPKC, PGR, TET1, SP1, SPTAN1, FSIP2, AGPAT2, PRRG1, ANKRD17, RAD54L2, POU3F1, SCAMP3, ASNS, ZRANB3, TENM1, CDK12, ARL6IP4, FAM219A, ITPR3, SHANK1, PRSS41, SLC35F4, KIF24, MSL2, CSRNP1, UBAP2, ZNF142, SEH1L, FAM162B, CC2D1A, GJB5, FAM217B, GRIA1, NIPBL, CCDC191, PDE4DIP, TSHZ2, ANTXR1, CMYA5, NFE2L1, TNRC6A, POU4F1, SYNGAP1, CEACAM5, AMOTL1, C8orf88, POM121C, TNS2, TEX13A, SOS1, DNAJC2, BTNL8, ZBTB21, NPAP1, MYH13, SRRM2, ARRDC4, HSH2D, NSD1, MARK1, PIGC, SCN11A, MAU2, ZNF786, TBC1D15, TRERF1, DTNBP1, TRAIP, HNRNPC, SF3A2, GRM1, CUX2, ATP2B1, SMAD1, OR5T3, BBS5, PPP1R15A, RTEL1, PCLO, NLGN1, BTBD7, ZMYM2, PRRT4, IPO5, PRUNE2, SCIMP, ACOT11, FRY, MYO7B, DENND3, TM6SF1, LDLRAD4, TMEM179B, PPFIBP2, BCL11B, AKAP9, ADD3, CLASP1, TSHZ3, TTYH2, ZNF471, SLC16A12, RBM14, CASZ1, PDE6A, INO80D, VPS37B, KIF26A, MYOCD, SNX10, UBA2, DLGAP5, REV3L, LMNA, NUP214, KMT2C, ZNF462, NR0B1, FRMD1, MXI1, MIDEAS, ARID1A, ACKR2, SAP130, NCKIPSD, PEX39, CDV3, IRAK1, ANKZF1, ZMYND8, NUMB, NFRKB, DNAI3, IQCE, APBB1IP, MAGEB18, GLIS1, PPP6R2, C3orf80, TDRD9, KCNH4, MIDN, ZSCAN18, KCNT1, TRIO, ZNF608, CMTM1, COP1, KIAA0408, TREH, CDH12, E2F3, GPRASP1, ARHGAP5, FIP1L1, PLCH2, PAX7, DBNL, MAP1S, LPIN1, FIGN, GPBP1L1, SHROOM2, RIMS2, CDK13, FOXP1, SLCO4C1, FAM90A22, CAMSAP2, CLIP2, ESRRB, SOX9, SPIB, EFS, EGR3, ZNF436, INKA1, ERI3, ZNF318, TRO, C16orf46, RC3H2, USP35, TRMT10B, FAM110B, CLEC7A, MAP3K1, ELP2, STPG3, NKD2, UBE2L6, ZDBF2, IQSEC2, CAMSAP1, GSPT2, RNF115, CEBPB, SUSD3, CGNL1, SBNO2, SYNPO, RTKN, KIF21A, DVL2, AR, PTPDC1, PHC1, KMT2D, CELF1, FHOD3, ABCA2, MED12L, PKP4, GTPBP1, DOCK7, KIAA1614, INO80E, LDLRAP1, RHOBTB2, NUP153, ZNF532, SCN2A, BAD, BCL9, NBDY, MS4A8, CIROZ, STK10, SYCP2L, SLC67A2, BORCS5, ZBTB7B, OBSCN, PASD1, ENTREP1, SLC6A11, WNK4, HTATSF1, CBFA2T2, TMEM132E, DCTN1, ARRDC1, PPP1R12A, RNF135, CBX6, NUDT6, TRIM8, ZC3H12A, PCNX3, USP27X, ZNF287, SLC5A11, TCF20, ARHGEF5, BSN, TP63, WDR13, EPN2, HDAC5, UBN1, ZKSCAN4, CNTROB, CACNA1S, BIN1, SPMAP2, ACACB, WHRN, NOTCH3, TULP4, EYA2, RHBDD1, TCF24, RIMBP3, PPP1R35, SETD5, NBPF15, ATXN1L, FOXG1, EIF3G, PLEKHM2, PLEC, ZNF638, TBX2, TP53INP2, VCL, CD3E, PIK3R3, CYREN, CCDC87, CDKN2AIP, SIPA1L3, GLI3, FNIP2, MSI1, RNF31, KRR1, SLC24A1, PHTF2, FAM193A, EXOSC10, ATF5, RTP5, DLX4, NXF1, GORASP2, MGA, PTCD1, CASC3, SHISA4, CNOT12, ZNF831, ELAPOR2, EPN1, BPTF, PALM, RFFL, POGLUT2, PSMD9, PIGG, MAGEA8, ZNF148, NSUN7, LIMCH1, GOLGA2, SECISBP2, MLXIPL, DNMT3B, ZSCAN4, SAMD11, ERBB4, ETAA1, UBQLN1, HOXB5, PCARE, AGAP9, SH3BP2, ZNF804A, AFTPH, SHROOM4, SV2C, CYP4A11, BICRA, DLX2, ZNF653, SRF, ZNF469, ARMC6, CDHR3, PPP1R8, DEAF1, VSIG10L2, ALPK2, HIPK2, SCN1A, HOMEZ, NDUFB8, NOTCH1, WEE1, PRRC2C, BAHCC1

Column: MSB-18-e10584-s016.xlsx-HD2_P8_Nucleus-gene_name
Caption: only under the Ca2+ condition, suggesting that Ca2+ primed the protein for binding (Dataset **EV9**)  Dataset EV9  Click here for additional data file
Genes (304): HNF1B, KANSL3, CAMTA2, MEIS1, ZBTB40, PHF21B, TOP3A, MED12, GARIN3, BARHL2, MSL1, ZNF518A, EP400, KMT2C, MAU2, MNT, FIGNL2, TRIM33, CDK8, SCAF1, ZNF469, CCNT1, FAM53B, TSPYL4, PHF12, IHO1, RFX1, USP28, SCN10A, ATAD5, TAF1, MAFB, KAT6B, DOT1L, HMGA2, ZNF648, SRRM4, RBM7, ZNF654, BTBD7, NAP1L5, DIP2A, ARL6IP4, SIM1, KLHDC4, BDP1, TCERG1, ETAA1, FOXF2, MXD3, KDM3B, UBN2, PIAS2, OTX2, ZNF23, MTREX, SF3A1, MGA, MBD3L2, ARX, GLI2, ZNF30, MED13L, TBX4, EHMT2, NPIPA2, SUPT20H, ZIC5, ZNF583, GLIS1, SUGP1, SOX3, CDYL2, ENTREP3, PAX8, ZNF778, TBX2, PRR14, HIVEP2, ZNF227, GCM2, PHC1, ICE1, SUPT6H, MBD3L3, FOXJ3, GATA2, RBBP5, ZNF554, ELF4, FOXN1, POLK, ZNF860, PRDM15, KDM6B, DMRTA2, SON, FOSB, MYOCD, SP8, NRIP1, INPPL1, SEBOX, VGLL4, ZBTB37, SLC35E3, ZSCAN9, BEND6, ZNF462, AEBP2, WDR76, USP37, ZBTB12, PPP1R26, FSAF1, SOX30, SUSD6, PHC3, NAV2, ZNF503, ZNF169, SETD5, PRCD, MYCL, ZNF281, ELOA, MRTFB, MLLT6, EPOP, DRGX, CBX6, CIC, TAF6L, R3HDM2, PBX2, ZNF433, UTY, ZBTB46, RBPJL, MYOG, AFF1, LHX8, SP3, ZNF660, DNAH10, MYB, KANSL1, SUZ12, TBX19, UHRF2, C19orf47, KDM4D, RFX6, RBL1, ZFP28, SCAF4, SPEG, TFAP2D, MED13, ZNF384, ARID1A, SETD1A, HELZ, ZNF683, ZNF512B, SAP130, KDM5A, MBD5, CHD8, FSBP, TOX4, PLAGL2, NR2E1, HIC2, ZBTB9, ETV3, SH3RF2, MKX, PWWP2A, ALPK3, LIN54, HNRNPUL1, MORC4, ZNF710, ZNF8, NFIL3, GATA1, TIGD1, PASD1, HSFX3, U2AF2, GBX1, FANCE, GLIS3, KDM5D, EBF1, SUPT20HL2, MTF1, ASXL3, INPP5D, SRRM2, ZNF467, ZNF536, ZNF771, ZSCAN1, TRIM66, JMJD1C, HOXB1, TCF7L2, CEBPZ, FAM220A, TCF23, KANSL1L, EAF1, PLAG1, SPEN, KMT2D, KLF17, EME1, HNRNPLL, HOXD13, USP51, DYRK1A, TEAD3, MYCT1, MYBL1, WIZ, SP110, PDCD7, ZHX1, CAND2, HMG20A, NFRKB, VEZF1, ING4, NEUROG2, SIN3A, PDIK1L, MDM4, ZC3H18, CDK12, DLX2, ZSCAN4, NSD1, ZNF600, N4BP1, TCF24, POU3F3, SETD2, NOBOX, PAX9, XRCC1, ZNF341, TPRX1, EMSY, ZNF831, PUF60, CDX1, CECR2, RBM20, MIDEAS, POU6F2, POLM, CREB5, ZNF609, PAX1, FOXM1, ZFHX2, DLX1, BOD1L1, NCOR2, ZNF316, NOP2, SCAF8, MDC1, FOXL1, TSHZ3, TCF25, RBM41, DMRT2, ZNF526, IRF2BPL, SALL3, POU3F2, MSGN1, NKX2-4, FYRD1, ZNF358, CDKN2AIP, ZNF335, KDM2A, RFX7, ZNF177, PTBP3, MICAL2, TAF1L, BEAN1, ASXL2, FOXP4, ZFP3, PHF19, INO80D, ZNF236, ZNF528

Column: MSB-18-e10584-s016.xlsx-HD2_P8_Cytoplasm-gene_name
Caption: only under the Ca2+ condition, suggesting that Ca2+ primed the protein for binding (Dataset **EV9**)  Dataset EV9  Click here for additional data file
Genes (380): CCDC63, ADAM29, LRRK1, SCN3A, ZGRF1, TMEM191C, PTPN12, SPRY4, PLPP6, TTYH3, PRRG3, DTNB, KIF26A, GAS1, FAM8A1, SCIN, MARK1, ARHGAP33, KAT6A, SEMA5A, TMEM52, DMRT1, AXL, TMEM92, UBR3, SIK3, PRRT4, STARD9, RHEX, C1orf216, KRT74, SLC9D1, SPATA19, AMOTL1, MTMR3, TRPM3, INPP5J, ROBO2, MS4A18, TMEM151A, TMEM52B, RP1L1, MADD, CHRFAM7A, SHANK2, SH3PXD2A, SYNGAP1, KCTD8, SLC24A4, TIMCC, SHC3, CACNA1E, WNK1, CLEC2L, NCDN, TPD52L2, GSK3A, KCNH3, DOCK3, PCDH11Y, ROR1, FCRL2, SLAIN1, BFSP1, FERMT1, PDE11A, MYRFL, CDV3, KCNQ3, FAM161A, PLCH2, ANKHD1, PIK3R3, CATSPER1, RGS9BP, TMEM171, CEP85L, SERPINA9, FSIP2, LRFN5, CLEC14A, TRB, NINL, UBE2Q2, SLC12A1, TMEM61, TIAM2, PRRG2, DAB1, TJP1, IFI6, CMTM1, DENND2B, MPRIP, TET3, CR1, DLGAP4, DSTYK, TAOK3, NAV1, EPB41L4B, C2CD4C, HOXB5, CACNA1I, TMEM94, HMMR, SLC10A3, DACT2, KCNH8, MTMR14, CACNA1S, MAP10, MYOM2, CCDC88C, POF1B, FMNL2, IL1RAPL1, CLMN, C14orf119, RADIL, DNAH7, ADGRF5, SLC1A2, CD3E, MAP3K9, HCN4, TMEM255A, CEP295, FAM180B, NEDD1, PAIP1, STRN4, SCAMP3, ARHGAP31, ADGRV1, DOK4, OR56B1, HECTD1, IFNLR1, IQGAP3, NKAIN2, MAGED4B, CCDC187, DAB2IP, WIPF2, PLEC, IL10RB, SPRED3, VSIG10L2, GAS2L2, OR10K2, TMEM71, TRPM7, CCDC66, GATB, XIRP2, PCDH18, PCDH12, GPBAR1, BAD, SVEP1, PLXNA2, DYNC2I2, PLEKHG3, MICAL2, CDH23, CACNB4, PPP1R14A, DCC, TNFSF10, SYNM, FRMD4A, PHACTR4, CLIP2, ENTREP3, ABCC10, IVD, CD27, PAN3, CACNG8, KCNH7, KCNN3, MAGEB18, PPP1R9A, TMEM209, IFFO2, FAM110B, PPFIA4, LATS1, UNC79, STAP2, CAPRIN1, MLYCD, DSG3, DNAAF3, MAST1, FBXO34, GRIN3A, SCN2A, ADGRG2, POPDC1, KCNJ13, RNF19A, BTNL8, GAB2, TMCO4, LYSET, ARHGEF11, KIAA1217, ARHGEF17, NRK, SHISA7, PXN, MYBPH, PPM1K, COQ3, KCNU1, SZRD1, SHROOM3, WNK3, DVL1, TMEM184B, TNS3, PCDH11X, SYT15, WDR97, PPFIBP2, TNRC6C, RALGPS2, LTK, KIF5A, TRMT10B, SLC8A2, NBPF1, VPS13C, RIMS2, RASA4, ABCC5, SAAL1, SUSD6, PKD1L2, DAZAP2, GLP1R, TUBGCP3, VWA3B, OXSR1, NIPAL3, LCA5, SLITRK6, SHROOM4, CNKSR3, ROBO1, SPATA31A7, ITGAE, TTLL4, MAP3K1, PRRG1, KANK4, HECTD4, SEMA6C, TAS2R41, CDADC1, ADAM22, CFAP65, EVC, SLC5A9, FAM171A1, IRS2, PCNT, MGAM2, CACNA1B, CD300E, AKAP1, MAP4, METAP2, SPHKAP, DTNA, ACP5, EIF4G3, FRMD1, HERPUD2, ARAP3, ELFN1, C1orf185, CNTN5, TRIM4, KLRG2, PLXNA4, NAGS, LURAP1L, ALPK2, NGEF, PANK4, SHROOM2, ATRNL1, ROR2, AFAP1L1, ASNS, PHKA2, YTHDF1, ARHGAP6, CEP44, MTRF1L, TEX44, EPB41L3, GPR137C, SOCS6, STAB2, TMEM139, TRPC1, MTSS2, KCNE4, PRUNE2, BICC1, BFSP2, SLC13A2, PEAR1, SLC6A9, NANOS1, TMEM51, CMYA5, CMTM4, POPDC2, IGFLR1, FLVCR2, LMTK1, XKR5, FRMD6, LRRC66, ADAM32, NXPE2, SLC12A2, RELL2, ULK3, SPATA31C2, NEB, SUSD3, TRPV2, LRIG2, FAT4, TNS2, TSPOAP1, MILR1, KIAA1549, EZR, TTC8, CD244, MAP1B, RD3, DOCK6, FAM187A, GRM5, ALMS1, PHLDB1, TMEM116, KLHDC7A, MPDZ, SERTM1, TAGAP, DSC3, CNTROB, CTTNBP2NL, NOXA1, CEP63, SEMA6B, CCDC15, DOK7, PLCH1, PRRG4, IRS4, ADGRA1, SPATA31A6, RC3H2, DSG2, CATSPERD, IGSF9B, RELT, RUSC2, FRY, INAFM1

Column: MSB-18-e10584-s016.xlsx-HD2_P8_Nucleocytoplasmic-gene_name
Caption: only under the Ca2+ condition, suggesting that Ca2+ primed the protein for binding (Dataset **EV9**)  Dataset EV9  Click here for additional data file
Genes (362): PTPN22, ORC2, TEX15, PCDHA2, RUNX2, BCL9, POU4F1, MYT1, ZFHX4, MAMLD1, ZSWIM8, PDZD2, LEF1, POU2F2, FANCI, RAI1, E2F2, RGS20, WTIP, HIPK1, GLI3, DDX52, TAF4, TGFB1I1, TACC1, MEX3B, KLF12, ZBTB16, MED15, MNMIP1, SON, EPAS1, POM121C, POU4F3, YLPM1, CNOT12, AHNAK, ZNF667, SMG1, SLC35A2, ATXN3L, TSC22D1, SYNE2, ATXN7, CBL, CABIN1, TDG, ZNF385A, PLSCR2, KAT6A, CPEB4, EZR, TNRC18, PIK3C2B, BUB1, PLCB4, SETD1B, C10orf90, FAM168A, FAM43A, TP53BP1, BNC2, MAP3K2, STAM2, KMT2E, LITAF, TAOK2, PAK1, CTDP1, RASSF2, USO1, TSC22D2, ATF2, CSNK2A2, ZNF507, NUP58, BCL11A, THUMPD3, USF3, UBAP2L, CREBBP, QRICH1, SKIL, AHNAK2, TBX5, RIMOC1, ARID4B, NDUFAB1, LDB2, PALLD, ELK3, CHD2, REST, SERTAD1, DMD, C2CD2, AGBL5, TET3, MAGEA10, NUP214, ZIC3, GLE1, NPLOC4, WTAP, CEP85, CHMP1A, AFDN, OBSCN, MAF1, STPG4, CCDC13, SAMD4A, PELP1, ADD1, PAK2, SLC3A2, NCOA1, PODXL, MTUS1, USP42, MAGI3, SACK1G, DHX8, POLR1B, NPIPA3, SRRM1, UBR5, PPP6R1, RELB, POLR3H, NPAS3, HRNR, PRRC2B, KAT6B, RBM14, ARNT2, PBX3, NUP153, EIF4G1, PATL1, TDRD3, CCDC57, POGZ, WBP2, CFAP97, GLI2, PBXIP1, ZNF672, PRKX, NSD3, PABIR1, CEP57, TRIM22, CIZ1, HIVEP1, SIPA1L2, SCP2, TTC9C, NFKB2, ZNF205, MBNL1, MYOCD, SH3D19, TAF6, GSE1, NPIPB4, TRIM66, RNF187, OBI1, NCOR1, ZC3H4, CACNA1A, RBM33, FILIP1L, SLU7, LMNA, ZMIZ2, IRF2, ANKS1A, TUT4, RNF111, HUWE1, RB1CC1, NIPBL, EGR1, SGTA, NFAT5, SGO2, DOCK4, ATF7, ZMYND8, RNF25, SP4, RBFOX1, PDIA3, SETD1A, NCKIPSD, CNOT4, HEY2, SRCAP, MIDN, AEBP1, MLLT10, KLF11, CTCFL, ERCC6, CHD9, PSMD8, FAAP100, HOXD10, ZBTB37, CDADC1, BICRA, NCOA2, CSNK1G1, SPRN, DUSP10, SAPCD2, PSMD2, ANKRD11, SAP130, UBQLN4, IP6K1, POU4F2, POM121, SNX14, NLRC5, FOXO3, EYA2, MCM3AP, MXI1, EVI5, ADAR, ZFHX3, CIC, SLC7A6OS, USPL1, LIN9, PDE4DIP, TTN, GPRIN2, CDC25B, TADA1, ANKRD52, POU2F1, BBX, MTUS2, TEX14, NEDD4L, BSN, MASTL, SALL1, NIBAN2, PDS5A, ARHGAP32, NDUFB1, SMCR8, BRD4, DEDD, LENG8, GMEB1, ATG16L2, TASOR2, STARD9, PLEKHO1, LOXL3, USP25, CENPU, CCDC92, INTS3, DFFA, INTS5, LPP, BRCA2, FLG2, SCAND3, GABPB1, CDK13, SH3BP5, NEDD4, SETBP1, TNK2, ZSCAN5C, NR4A3, KLF5, NDE1, SLX4, RALGAPB, FAT2, SEPTIN4, KRT76, BLTP1, DAG1, KRT1, RNF38, CPEB2, NOTCH2, SS18L1, ZNF526, FKBP15, DUS3L, NACC1, EWSR1, MEOX2, POU5F1B, NEK1, HMGXB3, TRERF1, CENPQ, ZMYND15, EYA4, EIF3A, RPS6KA4, ZNF329, SIN3A, ATG2A, SH2B1, TAOK1, SIK1, OSBPL11, GTSE1, ZBTB4, NIF3L1, RLIM, PTTG1, NUP155, MYO18B, CHAMP1, HCFC1, NCOA5, NPAP1, HIPK3, HSF1, UBR4, NHSL3, LPXN, PRR14L, RPS6KA3, GCFC2, NPAT, NACA, BOD1L2, ARID2, ZBTB48, TRIM25, MXD1, HIVEP3, NCOA6, GOLGA2, MEIOC, BCORL1, CHERP, MCC, CYP24A1, NFS1, HAX1, EPN3, FMN2, NOL4L, TONSL, SORBS1, TRAPPC12

Column: MSB-18-e10584-s016.xlsx-HD2_P8_Endomembrane-gene_name
Caption: only under the Ca2+ condition, suggesting that Ca2+ primed the protein for binding (Dataset **EV9**)  Dataset EV9  Click here for additional data file
Genes (185): PIEZO1, TMEM67, MAP4K2, PICALM, TLR2, ABCC6, FAIM2, RHBDF1, SLC40A1, ATP10A, DENND4B, CD1B, RRBP1, SLC16A11, ITSN1, LARP1, APOL2, EHBP1, PRKCZ, CLSPN, AFTPH, OSBPL7, EIF4G3, PDE4DIP, NEDD4L, BRI3, YIPF7, SV2A, EPS15L1, MCM9, ATP11A, BCL2L1, SCNN1B, FGD1, ABCA2, PARD3, NOVA2, SREBF1, FYCO1, TOM1L1, AMIGO3, TMEM176B, GRIA2, PEX5, KIAA1210, TMEM131L, TMEM108, UNC13B, PIGO, COPB2, KIDINS220, DNM1, KIF13A, MBTPS1, TP53INP2, TNRC18, SELENOI, ITPR1, BIN2, CERS5, PTPRN2, SIPA1, HUWE1, PCM1, RABEP2, BCL9, POU2F1, VAMP4, LRRC7, RRM1, MACF1, BICD1, CD109, PPP6R3, FA2H, BNIP3L, MAL, STK10, CLEC14A, AKAP6, ARHGAP30, ERCC6, AATF, RIC1, LGR5, NEO1, RPH3AL, DDHD2, TAB1, RTN3, PQBP1, BNIP3, SYTL5, ATG13, AP3B2, AMOTL2, RCN3, GAK, LRRK2, NEDD4, STIM1, CDH1, PRDM2, STBD1, PRKCSH, NPC1L1, PRCD, ICA1L, ANK3, USP33, INPP5D, PTPRN, NUCB1, PRDM10, LPIN1, DAG1, PI4K2A, ASH1L, TP73, GTPBP4, PIP4P2, SEC62, GOLGB1, LDLR, EEA1, WASHC1, DST, OSBPL6, LPGAT1, GIGYF2, ARRDC4, VAPA, CREB3L3, LMTK2, PPP6R1, AGFG1, RABGAP1L, HEPH, SACK1H, YIPF5, TERB1, APPL1, DCLRE1C, PLA2G4C, SGSM1, BIRC6, PNLDC1, ARRDC3, MAN2B1, MIA2, PTPN6, NXNL1, HERPUD2, IPO5, ANK2, SYNE2, DISP3, ULK1, FNDC3A, OAS1, AZU1, NAA60, RASSF2, SRP72, OBSL1, CDK13, MUC3B, AP5S1, SLC17A7, CUX1, MICALL2, GRIPAP1, NLRP2, SLA2, NFE2L2, OCA2, RABGAP1, UBAP1L, ZDHHC8, ICA1, PTPRJ, CRCP, EPS15, NOVA1, OSBPL3

Column: MSB-18-e10584-s016.xlsx-HD2_P3-gene_name
Caption: only under the Ca2+ condition, suggesting that Ca2+ primed the protein for binding (Dataset **EV9**)  Dataset EV9  Click here for additional data file
Genes (193): USP44, MCC, OR1N1, PACS1, JADE1, KCMF1, FAM47A, PPP3CC, CTTNBP2NL, CCDC191, USP53, BRD4, PCNP, INPPL1, FAM193B, FEM1A, SYNM, IFNLR1, FRMPD4, HFM1, MED12, SALL3, WDR44, ZNF407, GPANK1, ATXN2, SKIC2, FLT4, PEX5, ZNF541, ZNF415, GAB4, PCDH12, RBM10, GATA5, ASXL3, TPR, ANKRD11, LATS2, NPTX1, HUWE1, ARAP1, VAC14, CTTNBP2, KPNA1, IL23R, KLF15, SLC25A23, DBNL, R3HDM1, KMT2A, POU4F1, HYCC2, MGAM2, PTPN4, PDE4DIP, INCENP, FHIP1A, ARHGEF5, CCDC13, EZR, PIWIL4, SYNRG, DOCK1, ADRA1D, RP1, PCLO, USF3, LPCAT3, DYNC2I1, SMAP2, TRMT5, NFKBIE, ITSN2, CDC25C, CDC42EP3, INPP4B, TMEM161B, TVP23C, BCAR1, RUFY1, RNF44, BLM, SPINDOC, CMYA5, RELL2, MAP2K5, SH2D4B, ANKRD30B, RPS6KB1, LGR5, SCAI, ZNF384, ZNF502, SAMTOR, PAIP1, RNF6, ZBTB4, SH3KBP1, PRR16, ALAS1, NACAD, SIN3B, SPRY1, DUSP15, CLTB, PIP5K1C, SLC31A2, CYP2U1, ASAP1, BIRC6, SREK1, CREBBP, R3HDM2, NUP155, BBC3, CCDC28B, WDR3, PNISR, SACK1E, CFAP20DC, WDR70, SAXO4, SAMD11, RIN3, PATL1, GLI2, FLNA, NFE2L2, TACC2, MED12L, HJURP, MYPOP, RGL3, JPH3, HYOU1, TSGA10, CDIP1, PPM1E, EFS, MAGEC1, FZR1, PCF11, MAP4K1, SECISBP2L, USHBP1, NFKB2, ERBB2, MTLN, SPIRE2, YEATS2, PARG, CRTC1, KLF4, PSME3, FCHO2, SLC12A9, BPTF, GPR137C, ANKRD13B, SORBS2, NBPF11, MYCBP2, C8orf58, ZRANB2, PRRG4, NUAK1, ERICH3, EPS15, PCIF1, MN1, TEDC1, ADNP, PHF20, RNMT, TACC1, DIAPH1, TAF11, ALX3, RBM33, PARP4, NPAP1, ENTREP3, RBM12B, WIPF3, EPB41L4B, DDN, ANTXR1, FOXRED2, BRCA2, HSF1, KHDRBS1, ZNF318
